Paper: PMC5662016
Source: Rummagene, which extracts columns of genes from supplementary tables. Genes are given as human symbols even where the study used another organism, and not in the table's order.

Column: v1.xml-TABLE_1-Unnamed_0
Genes (25): B2M, CCL2, CXCL1, CXCL10, CXCL5, CXCL6, CXCL8, EFNB2, F3, FGF1, FGF2, FGFR3, FLT1, HGF, HIF1A, IL1B, IL6, ITGAV, MDK, NRP1, SERPINE1, TIMP1, TIMP3, VEGFB, VEGFC
